Paper: PMC5619824
Gene lists read by software from the paper's tables and supplementary files (Rummagene). Names were converted to human gene symbols, whatever the organism studied; row order is not kept.

Column: pone.0185663.s004.doc-0-Nearest_Gene
Caption: the index SNP at each locus with conjunctional FDR < 0.1 are given in **S1 Table**  SNPs showing suggestive evidence (conjunctional FDR < 0.1) for shared association to migraine and coronary artery disease (CAD).SNP, Single nucleotide polymorphism; Chr, Chromosome; CAD, Coronary artery disease; FDR, False discovery rate. SE, standard error. na, SNP not available for analysis. *Positions refer to build NCBI36/hg18. †Conjunctional FDR < 0.01.(DOC)  Click here for additional data file
Genes (5): AS3MT, BCAR1, KCNK5, PHACTR1, PHETA1
